Paper: PMC13748733
Gene lists read by software from the paper's tables and supplementary files (Rummagene). Names were converted to human gene symbols, whatever the organism studied; row order is not kept.

Column: fcag413_supplementary_data.pdf-2-Unnamed_0
Genes (17): AGRN, ANXA5, APOE, AQP4, ATXN2, ATXN3, BACE1, BCAN, CALB2, CCL17, CCL26, CCL4, CCL5, CD40LG, CD63, CNTN2, CRH

Column: fcag413_supplementary_data.pdf-3-Unnamed_0
Genes (26): CST3, CTNNB1, CXCL1, CXCL8, DDC, DKK1, DLG4, DNM1L, EIF4EBP1, ENO2, F2R, FABP3, FGF2, FLT1, FOLR1, GAP43, GDF15, GDI1, GFAP, GLP1R, HBA1, HSPB1, HTT, IL10, IL13, IL16

Column: fcag413_supplementary_data.pdf-4-Unnamed_0
Genes (23): IL18, IL1B, IL33, IL4, IL7, LDLR, LRRK2, MDH1, MDK, MMP10, MMP9, NCAM1, NEFH, NFKB1, NFKB2, NPTX1, NPTX2, NPY, NRGN, PAFAH1B3, PARK7, PARP1, PGK1

Column: fcag413_supplementary_data.pdf-5-Unnamed_0
Genes (18): POSTN, PPBP, PRDX5, PRDX6, PRKN, PSEN1, PSME1, PTPRS, RAB10, RAB12, RAB29, REST, RUVBL2, S100A12, S100B, SFRP1, SMOC1, SNCA

Column: fcag413_supplementary_data.pdf-6-Unnamed_0
Genes (17): SNCB, SOD1, SPP1, SQSTM1, STMN2, STX4, TARDBP, TIMP3, TNFSF14, TREM1, UCHL1, VCAM1, VEGFA, VGF, VSNL1, YWHAG, YWHAZ

Column: fcag413_supplementary_data.pdf-7-Unnamed_0
Genes (21): ACHE, APOA1, APOA2, APOH, ARSA, AXL, BASP1, BDNF, CCL11, CCL13, CCL18, CCL2, CCL22, CCL3, CD33, CHI3L1, CHIT1, CNDP1, CRP, CSF1R, CSF2

Column: fcag413_supplementary_data.pdf-8-Unnamed_0
Genes (26): CST5, CX3CL1, CXCL10, CXCL13, EDA2R, EFEMP1, EGFR, FAM3B, FCGR2A, FCGR2B, FCN2, FGF21, GAS6, GBA1, GDNF, GOT1, GPNMB, GRN, GSDMD, GSDME, HMOX1, HPGDS, ICAM1, IFNG, IGF1R, IGFBP7

Column: fcag413_supplementary_data.pdf-9-Unnamed_0
Genes (25): IL15, IL17A, IL2, IL5, IL6, IL6R, IL9, ITGAV, KDR, KLK6, L1CAM, LGALS3, MAG, MME, MOG, MSLN, NEFL, NELL1, NGF, NLRP3, NPTXR, NTRK2, NTRK3, PDGFC, PDGFRB

Column: fcag413_supplementary_data.pdf-10-Unnamed_0
Genes (16): PDLIM5, PGF, PLAUR, PPY, PROS1, PTN, SAA1, SERPINA3, SFTPD, SLIT2, SNAP25, TEK, TNF, TREM2, UBB, VEGFD
